Source: Rummagene, which extracts columns of genes from supplementary tables. Genes are given as human symbols even where the study used another organism, and not in the table's order.

Genes (9): SSTR5, GAPDH, USP39, ESM1, LCP1, YY1, HIF1A, POM121, RUBCNL
Column: sciadv.adx6489.nxml-Table_1-Target

Paper: PMC12428940
